Paper: PMC9527239
Gene lists read by software from the paper's tables and supplementary files (Rummagene). Names were converted to human gene symbols, whatever the organism studied; row order is not kept.

Column: 41467_2022_33349_MOESM3_ESM.xlsx-Figs5d-Supplementary_Fig_5d
Genes (6): SLC27A1, SLC27A2, SLC27A3, SLC27A4, SLC27A5, SLC27A6

Column: 41467_2022_33349_MOESM3_ESM.xlsx-Fig_s10a-Supplementary_Fig_10a
Genes (12): BBS9, C12orf57, C2, C3, C4A, C5, C6, C7, C9, PLAC8, SUPT20H, TBL1XR1
